Paper: PMC3152982
Gene lists read by software from the paper's tables and supplementary files (Rummagene). Names were converted to human gene symbols, whatever the organism studied; row order is not kept.

Column: v1.xml-Table_1-Assemblyfactor
Genes (11): ACAD9, BCS1L, COX10, COX15, NDUFA2, NDUFAF3, NDUFAF4, NDUFAF5, SCO1, SCO2, SURF1
